Paper: PMC6415928
Gene lists read by software from the paper's tables and supplementary files (Rummagene). Names were converted to human gene symbols, whatever the organism studied; row order is not kept.

Column: v1.xml-Table_1-46_Hereditary_Cancer_GenesExamined
Genes (26): APC, ATM, BAP1, BRCA1, BRCA2, CDH1, CDK4, CHEK2, MEN1, MITF, MLH1, MSH2, MSH6, NF1, NF2, PALB2, RB1, RET, SMAD4, SMARCA4, STK11, TGFBR2, TP53, TSC1, TSC2, VHL

Column: v1.xml-Table_3-Gene
Genes (9): APC, ATM, BRCA1, CDH1, CHEK2, MSH2, MSH6, NF2, TP53
